Paper: PMC10763492
Gene lists read by software from the paper's tables and supplementary files (Rummagene). Names were converted to human gene symbols, whatever the organism studied; row order is not kept.

Column: 13287_2023_3617_MOESM1_ESM.docx-0-Gene
Caption: (Beyotime, no. R0026) and reverse-transcribed into cDNA using iScript™ cDNA Synthesis Kit (Bio-Rad, no. **1**)  Additional file 1. Table S1. Primers. Figure S1. The brightfield images of iPSCs, embryoid and HC-like cells. The morphology of HC-like cells is significantly different from their iPSC lines. Scale bar: 200 μm. Figure S2. Sanger sequencing of HC-like cells. Sanger sequencing of HC-like cells derived from three cell lines showed same gene background with iPSCs. Figure S3. Cell proliferation curve. The A450 on 0, 24, 48 and 72 hours of HC-like cells derived from three iPSC lines
Genes (6): ACTB, ATOH1, ESPN, MYO7A, POU4F3, TMC1
